Paper: PMC11274882
Source: Rummagene, which extracts columns of genes from supplementary tables. Genes are given as human symbols even where the study used another organism, and not in the table's order.

Column: cells-13-01202.nxml-Table_2-Protein
Genes (5): SOX9, SRY, SOX11, SOX2, SOX17
